Gene lists read by software from the paper's tables and supplementary files (Rummagene). Names were converted to human gene symbols, whatever the organism studied; row order is not kept.

Genes (1401): ABCA7, ABCC8, ABCE1, ABHD17C, ABLIM2, ABR, ACAP2, ACE, ACHE, ACTL6B, ACTN1, ACTN2, ACTR3B, ACVR2A, ADAMTS10, ADAMTS15, ADAMTS3, ADARB1, ADCY5, ADCY7, ADCY8, ADCYAP1R1, ADGRB2, ADIPOR1, ADORA1, ADORA2A, ADPGK, ADRA1A, ADRA1B, ADRA2C, ADSL, AGAP2, AGPAT5, AGRN, AGT, AIG1, AK5, AK7, AKAP12, AKAP5, AKAP8L, AKT1, AKT1S1, ALDH1A1, ALDH3A2, ALG12, ALPL, AMIGO2, AMPD2, AMZ1, ANGPT2, ANKIB1, ANKMY2, ANKRD29, ANKRD33B, ANKRD34C, ANKS1B, ANO1, ANO6, ANP32A, ANXA11, AP3S1, APOD, APOLD1, ARAF, ARAP2, ARC, ARF1, ARF3, ARHGAP39, ARHGAP5, ARHGEF2, ARHGEF28, ARHGEF3, ARID1A, ARL4D, ARMC8, ARMCX1, ARNT2, ARPP21, ART3, ARVCF, ARX, ASAH1, ASAH2, ASB8, ASPHD2, ASS1, ATAT1, ATP2B4, ATP5MC2, ATP8B2, ATRIP, ATXN7L2, B4GALNT1, B4GALT1, BAIAP2, BCAS1, BCL11A, BCL11B, BCL2L2, BCL9L, BEGAIN, BHLHE22, BICD2, BICRA, BMAL1, BMP3, BOK, BRD1, BRINP3, BSN, BSPRY, BTAF1, BTG3, C1QL3, C2CD2L, C2CD4C, CABP1, CABP7, CACHD1, CACNA1E, CACNA1G, CACNA1H, CACNA1I, CACNA2D1, CACNA2D3, CACNB1, CACNB2, CACNB3, CACNB4, CACNG3, CACNG8, CALB2, CALHM2, CALN1, CAMK1D, CAMK2A, CAMK2B, CAMK2G, CAMK2N1, CAMKK2, CAMKV, CAMTA2, CAPN7, CARMIL3, CASQ2, CAST, CBFA2T3, CBLN1, CBLN2, CBX3, CBX6, CCDC190, CCDC81, CCDC85A, CCDC91, CCHCR1, CCKBR, CCL27, CCND2, CCNK, CCR5, CCSAP, CCZ1B, CD24, CD83, CD9, CDC42BPA, CDH19, CDH22, CDH6, CDH7, CDH8, CDH9, CDK17, CDK5R2, CDK5RAP2, CDKL1, CDKL2, CDKN1B, CDR2, CEBPA, CELF2, CELF3, CELF5, CEP120, CEP290, CEP63, CES5A, CFAP126, CFAP161, CHAT, CHCHD3, CHKA, CHM, CHN2, CHPT1, CHRD, CHRM1, CHRM2, CHRM4, CHRNA4, CHRNA7, CHRNB3, CHRNB4, CHST15, CHST5, CHTF8, CIDEA, CILK1, CIT, CLCN2, CLDN12, CLDND1, CLEC11A, CLIC5, CLIC6, CLK3, CLMN, CLPTM1L, CLSTN1, CMIP, CMPK2, CMTM4, CNIH2, CNIH3, CNKSR2, CNKSR3, CNP, CNR1, CNTN1, CNTN4, COBL, COL11A2, COL15A1, COL23A1, COL4A3, COL4A4, COL5A1, COL5A3, COL6A2, COPS9, COQ3, CORO2A, COX7A2L, CPEB1, CPLX1, CPLX2, CPLX3, CPM, CPNE1, CPNE4, CPNE5, CPNE6, CPNE9, CPQ, CPTP, CREBZF, CRHBP, CRIM1, CRIP2, CRTAC1, CRTC1, CRYAB, CRYM, CSMD1, CSMD2, CSPG4, CSRP1, CST6, CSTF1, CTDNEP1, CTDSPL, CTIF, CTNNA1, CTNNA2, CTSK, CTXN1, CTXN3, CX3CR1, CXXC4, CYP11B1, CYP20A1, CYP26B1, CYRIA, DAB1, DACT3, DBN1, DBNDD1, DCHS1, DCX, DDAH1, DDN, DDX24, DDX25, DDX42, DEF8, DENND10, DGCR8, DGKB, DGKG, DGKI, DGKZ, DHX40, DHX9, DIAPH1, DIO2, DIP2C, DKC1, DKK3, DLC1, DLG2, DLGAP1, DLGAP2, DLGAP3, DLK2, DLX1, DNAH1, DNAI1, DNAI3, DNAI4, DNAJB5, DNAJC12, DNAL4, DNALI1, DNM3, DOC2A, DOCK1, DOK4, DPF1, DPY19L3, DPYD, DPYSL3, DPYSL4, DRC12, DRC7, DRC9, DRD1, DSCAM, DSCAML1, DUSP1, DUSP18, DUSP3, DVL2, DZIP1L, EBF1, ECHDC1, EDNRB, EDRF1, EEPD1, EFEMP1, EFNB1, EFNB3, EGR1, EGR3, EGR4, EHBP1, EHMT2, EIF4A1, EIF5A2, ELAPOR1, ELAVL2, ELAVL4, ELK1, ELMO1, ELMOD1, EMID1, EML1, EMX2, ENC1, ENG, ENPP2, ENPP4, ENPP6, ENTREP3, EPB41L1, EPB41L3, EPHA4, EPHX4, EPN1, EPN3, EPOP, EPS15, ERBB3, ERC2, ERF, ERMN, ESRRG, ETS2, EVI2A, EVI5, EXD2, F8, FA2H, FAAH, FAM163B, FAM193B, FAM20B, FAM222A, FAM53A, FAM81A, FAM89A, FAT3, FAT4, FBN2, FBXL16, FBXL19, FBXL5, FBXO30, FBXO41, FBXW4, FBXW8, FCER1G, FCHO1, FEM1C, FEZF2, FGF1, FGF9, FGFBP3, FGFR3, FGFRL1, FHDC1, FIBIN, FILIP1, FKBP5, FLT3, FMNL1, FMO1, FNBP1, FNBP4, FNDC7, FOLH1, FOSL2, FOXG1, FOXJ1, FOXJ2, FOXK1, FOXP1, FOXP2, FRAS1, FREM2, FUS, FXYD6, FXYD7, FZD10, FZD6, FZD8, GAA, GABARAPL2, GABRA1, GABRA2, GABRA4, GABRB2, GABRB3, GABRD, GAD1, GAD2, GAL3ST3, GAS2, GAS2L1, GAS7, GASK1B, GBE1, GBX2, GCN1, GDA, GDAP1, GFOD1, GFRA1, GFRA2, GGA3, GGNBP2, GINS2, GINS3, GJB1, GLDC, GLRB, GLS2, GNAL, GNAS, GNB4, GNG13, GNG7, GOLPH3L, GPC4, GPLD1, GPR108, GPR150, GPR151, GPR153, GPR162, GPR27, GPR39, GPR4, GPR6, GPR63, GPR88, GPS1, GPT2, GPX3, GREM1, GREM2, GRIA1, GRIA2, GRIA3, GRID2IP, GRIFIN, GRIK5, GRIN2D, GRM1, GRM2, GRM4, GRM5, GRP, GSN, GTF2I, GTPBP6, HAPLN1, HAPLN2, HCN1, HCN2, HCN4, HEBP1, HERC4, HES5, HES6, HHIP, HIF1A, HIPK4, HIRA, HK2, HLA-DMA, HMGCS2, HMMR, HOMER1, HOOK1, HOPX, HPCA, HPCAL1, HPCAL4, HPS4, HR, HRK, HS3ST1, HS6ST3, HSF4, HSPA12B, HSPA1B, HSPA2, HSPA4L, HTR2C, HTR3A, HTR7, ICAM5, IER5, IER5L, IFIT2, IFIT3, IGF1R, IGF2, IGFBP4, IGFBP5, IGSF11, IL13RA1, IL16, IL34, IL6ST, IMPA1, IMPA2, INAFM1, INHA, INKA2, INO80, INPP4B, INPP5A, INTS10, INTS5, IQSEC2, IRAG1, IRGQ, IRX1, IRX2, ISLR, ITGA6, ITGA8, ITGBL1, ITPKA, ITPR1, JPH1, JPH4, JUNB, KBTBD11, KCNA2, KCNA3, KCNAB3, KCNC2, KCND2, KCNF1, KCNG1, KCNG2, KCNG4, KCNH1, KCNH2, KCNH3, KCNH4, KCNIP1, KCNIP2, KCNIP3, KCNIP4, KCNJ12, KCNJ16, KCNJ2, KCNJ4, KCNK3, KCNMB2, KCNQ2, KCNQ5, KCNT1, KCNV1, KCTD13, KCTD4, KCTD8, KCTD9, KDM2B, KDM4A, KDM5A, KDM5B, KIAA1191, KIF21B, KIF5A, KIF5C, KIFC2, KIT, KITLG, KLC4, KLF10, KLF13, KLF16, KLF5, KLHL1, KLHL22, KLK6, KMT5B, KPNA2, KRT71, KRT77, LAMC2, LAMP5, LARGE1, LDLRAP1, LEF1, LEMD2, LENG8, LETMD1, LGALS3BP, LGI3, LHX2, LHX6, LHX9, LIMA1, LIMCH1, LIMD2, LIN7B, LINGO3, LIPA, LMO4, LMO7, LNPEP, LOXHD1, LPAR1, LPCAT4, LPL, LRATD2, LRCH1, LRFN4, LRRC10B, LRRC4, LRRC4B, LRRC55, LRRC8D, LRRK2, LRRN1, LRRN3, LRRTM2, LRSAM1, LRTM2, LSG1, LTBP4, LTK, LY6E, LY6H, LYPD6B, LYPLA1, LYRM1, LZTS1, LZTS3, MACF1, MAF, MAG, MAGI2, MAL, MAN1A1, MAN1C1, MAP2, MAP2K6, MAP3K10, MAP3K5, MAP4, MAPK1, MAPK12, MAPK1IP1L, MAPK3, MAPK6, MAPK8, MAPKAPK5, MAPKBP1, MARCKSL1, MARK2, MAS1, MAST3, MAT2B, MATK, MAZ, MB21D2, MBD3, MBOAT7, MBP, ME3, MED12, MED23, MED24, MEF2A, MEGF9, MEIS2, MERTK, MFAP3L, MFGE8, MFRP, MFSD6, MGAT4B, MICAL2, MIER1, MIMS2, MINDY3, MINK1, MKNK2, MLC1, MLF1, MLNR, MMP17, MN1, MOAP1, MOBP, MOCS2, MOG, MOK, MOV10, MPP2, MPP3, MPPED1, MRAS, MTDH, MTHFD1L, MTMR10, MTMR4, MX2, MYBPC1, MYLK, MYO16, MYO1C, MYO1D, MYO5B, MYO7A, MYOF, MZF1, NAA20, NAA35, NAA50, NAB2, NAP1L5, NAPEPLD, NAT14, NCKAP5L, NDOR1, NDUFAF4, NDUFAF6, NECAB1, NECAB3, NECTIN1, NECTIN2, NEFH, NEFM, NEGR1, NEK7, NELL1, NETO1, NEURL1, NEUROD2, NEUROD6, NEXMIF, NEXN, NFIB, NFYB, NGEF, NHLH2, NHSL3, NKD1, NKIRAS1, NLGN2, NLK, NMBR, NOP16, NOS1, NOTCH4, NOVA1, NPAS2, NPC1, NPTN, NPTX1, NPTXR, NPY, NPY1R, NPY2R, NR2E1, NR2F2, NR3C1, NR3C2, NR4A1, NR4A2, NR4A3, NREP, NRGN, NSD2, NTNG1, NTNG2, NUAK1, NUCB1, NUDT4, NUMBL, NUP98, NXPH1, OAF, OCIAD2, OLFM1, OLFM2, OLFM3, OPALIN, OPN3, OPRM1, OSBP2, OSBPL5, OSBPL9, OTOF, OTX2, OXR1, P3H3, PACS1, PAICS, PAK1, PAK5, PAK6, PALM, PALM2AKAP2, PALMD, PANX2, PAQR6, PARD3, PARM1, PATJ, PATL1, PBXIP1, PCBD1, PCDH7, PCDH8, PCDHGA2, PCDHGA7, PCDHGA8, PCDHGB7, PCDHGC5, PCED1A, PCP4, PCSK2, PCSK6, PCSK7, PDCD11, PDCD6IP, PDE1A, PDE2A, PDE4B, PDE4D, PDGFC, PDP1, PDS5B, PDYN, PDZD4, PDZRN3, PDZRN4, PENK, PER1, PHACTR1, PHACTR2, PHACTR3, PHF12, PHLDA1, PHYHD1, PHYHIP, PIANP, PIGA, PIGH, PIK3CA, PINK1, PIP4K2C, PIP5K1A, PIP5K1C, PITPNM2, PKD1, PKIG, PKNOX2, PLA2G4B, PLA2G7, PLAAT1, PLAGL1, PLCB1, PLCB4, PLCD4, PLCH1, PLD4, PLD5, PLEC, PLEKHA5, PLEKHD1, PLEKHG1, PLEKHG5, PLEKHH1, PLEKHH2, PLK2, PLK5, PLP1, PLPPR2, PLPPR4, PLS1, PLS3, PLVAP, PLXNA3, PLXNB3, PLXND1, PMP22, PNCK, PNMA3, PODXL, POLR2K, POLRMT, PPFIA3, PPFIBP1, PPL, PPM1K, PPP1R12A, PPP1R12B, PPP1R16B, PPP1R18, PPP1R1A, PPP1R1B, PPP2R2C, PPP2R3A, PPP3CA, PPP4R4, PPRC1, PPT2, PRICKLE2, PRIMA1, PRKCA, PRKCD, PRKCE, PRKCH, PRKCQ, PRKD2, PRKG2, PRMT5, PROX1, PRPH, PRR7, PRRC2A, PRRT1, PRRT2, PRSS12, PRSS23, PRSS53, PSD, PTAFR, PTGDS, PTK2B, PTPN14, PTPN4, PTPN5, PTPRE, PTPRK, PTPRM, PTPRO, PTPRT, PTPRU, PXK, PXN, PYGL, R3HDM1, R3HDM4, RAB1B, RAB26, RAB29, RAB36, RAB3C, RAB3D, RAB3IP, RAB40B, RAB40C, RALGAPA1, RAMP1, RAMP3, RAP1GDS1, RAPGEF5, RARRES2, RASAL1, RASD1, RASGEF1C, RASGRF2, RASGRP1, RASL10B, RASL11B, RASSF3, RBFOX3, RBM24, RBP4, RCAN1, RCAN2, RCAN3, RCBTB1, RCSD1, REEP6, RELL1, REV3L, REXO1, RFX3, RGCC, RGL1, RGS10, RGS12, RGS14, RGS16, RGS3, RGS4, RGS7, RGS8, RHBDL3, RIMBP2, RIMS1, RIMS3, RIN1, RIT2, RNASE4, RNF115, RNF126, RNF144A, RNF152, RNF39, RORB, RPAP3, RPL36, RPRML, RPS28, RPS6KA2, RPS6KB2, RPUSD1, RRM1, RSPH9, RSPO2, RSRC1, RTN4, RTN4RL2, RXRG, RYR2, S100A16, S1PR1, S1PR5, SATB2, SBK1, SBNO2, SCARA3, SCARB1, SCG2, SCML4, SCN1A, SCN4B, SCN5A, SCN7A, SCOC, SDC1, SEC11C, SEC14L1, SEC14L2, SEC24A, SEC24D, SELPLG, SEMA3A, SEMA3D, SEMA4A, SEMA4D, SEMA4F, SEMA5B, SEMA7A, SEPTIN3, SEPTIN4, SEPTIN5, SEPTIN6, SERP2, SERTAD4, SERTM1, SETD5, SEZ6L2, SFRP1, SFRP2, SGPP2, SGSM2, SGTB, SH2D3C, SH3BGRL2, SH3PXD2A, SHANK1, SHANK2, SHC2, SHD, SHISA7, SHOC2, SIPA1L1, SIPA1L2, SIRPA, SLC11A2, SLC12A2, SLC13A3, SLC13A4, SLC17A6, SLC17A7, SLC22A17, SLC22A3, SLC24A2, SLC24A4, SLC25A42, SLC27A2, SLC28A2, SLC30A3, SLC32A1, SLC35G2, SLC39A10, SLC40A1, SLC41A3, SLC4A10, SLC4A2, SLC5A7, SLC6A11, SLC6A13, SLC6A20, SLC8A1, SLC8A2, SLC9A1, SLC9A2, SLCO2B1, SLIT1, SLIT3, SLITRK5, SLITRK6, SLMAP, SMAD3, SMC5, SMG9, SMIM15, SMYD5, SNCA, SNN, SNPH, SOBP, SORBS2, SOX11, SOX5, SP9, SPA17, SPAG6, SPAG7, SPATA18, SPATA2L, SPATA6, SPEG, SPHKAP, SPICE1, SPNS2, SPOCK2, SPOCK3, SPP1, SPRED3, SPTB, SPTBN2, SPTSSB, SRF, SRGAP1, SRSF9, SSBP4, SSH3, SST, SSTR1, ST6GAL2, ST6GALNAC5, ST8SIA5, STAC2, STAG2, STARD4, STEAP2, STMN1, STMN4, STX1A, STXBP1, SULF1, SULT1A1, SV2C, SVOP, SYCP3, SYN1, SYNDIG1L, SYNE3, SYNGAP1, SYNJ2, SYNPO, SYNPO2, SYNPR, SYT17, SYT2, SYT5, SYT6, SYT9, TAC1, TAC3, TACC1, TAF10, TAMALIN, TANC1, TANK, TBC1D10A, TBK1, TBKBP1, TBR1, TBXT, TCF4, TCF7L2, TDRD3, TDRD7, TF, TGFB2, THADA, THPO, THRA, THRB, TIAM1, TJP1, TLE2, TLE4, TLK2, TM2D3, TMCC3, TMEM117, TMEM119, TMEM125, TMEM132A, TMEM132E, TMEM134, TMEM144, TMEM14A, TMEM151B, TMEM158, TMEM163, TMEM178A, TMEM181, TMEM200A, TMEM250, TMEM278, TMEM41A, TMEM47, TMEM80, TMEM87B, TMTC2, TNNT2, TNRC18, TOB1, TOX, TOX2, TP53I11, TRAF3, TRANK1, TRAPPC13, TRERF1, TRH, TRHDE, TRHR, TRIM16, TRIM36, TRIM37, TRIM54, TRIM66, TRPC3, TRPC4, TRPC5, TRPM3, TRPM7, TSC2, TSLIG3C, TSPAN17, TSPAN9, TTBK1, TTC22, TTPAL, TTR, TUBB2A, TUBB4A, TUT4, TXN, TXNDC15, TYMS, TYRO3, TYW5, UBA52, UBXN11, UBXN2A, UCP2, UGCG, UGT8, UNC13B, UNC13C, UNC5A, UNC5D, UQCC1, URGCP, USP11, USP53, USP9X, UST, UTP20, VAMP1, VANGL1, VASH2, VAV3, VEGFA, VIPR1, VPS13A, VPS13D, VPS37B, VPS39, VPS9D1, VWA3A, WASF1, WDR13, WDR26, WDR73, WFDC1, WFDC2, WFS1, WLS, WNK4, WNT10B, WNT3, WNT4, WNT7A, WNT7B, WNT9B, WSB2, WSCD2, XPO1, XYLT2, YBX2, YEATS2, YJU2B, ZBTB18, ZBTB4, ZBTB41, ZBTB43, ZCCHC17, ZDHHC1, ZDHHC17, ZDHHC22, ZDHHC23, ZDHHC8, ZFYVE1, ZIC1, ZIC2, ZIC3, ZIC4, ZIC5, ZKSCAN8, ZMAT4, ZMYND8, ZNF580, ZNF644, ZNF692, ZNF717, ZNRD2, ZPR1
Column: 12864_2019_5649_MOESM2_ESM.xlsx-BLA_R5_treated-SYMBOL

Genes (106): ABCE1, ABCF2, ACSL3, ADORA2A, AFF4, APC2, ARHGAP35, ARHGEF19, ASCC3, ATG4B, ATG9A, ATP2B3, ATPAF1, BCAS1, BTAF1, CBLL1, CCDC28A, CD99L2, CDC50A, CHD6, CHRD, CHST11, CLIP1, COG1, COX7A2L, CPEB4, CREBL2, CRY1, CSRP1, CSTF1, CUL4B, CYTH3, DAG1, DCLRE1A, DDX42, DEK, DHX35, DYNLRB1, EVI5, EXOSC3, FAM20B, FIZ1, FMOD, FSTL4, GJB2, HAPLN4, HSD17B11, IFT54, ITGA6, KCNG1, KDM2A, KLHL22, KLHL25, LIX1L, LRP10, LRSAM1, LTBP4, MED14, MINK1, MRAS, MRPS11, NCAPD3, NDUFAF3, NPAS2, NPC1, NRBP2, NUP205, NUP98, PFKFB2, PHLDB1, PLA2G6, PPP1R13B, PRICKLE1, PRICKLE2, PRKD3, PROM1, RAP1GAP, RNF112, SAMD4B, SCRIB, SETD5, SETDB1, SH3GL3, SIRT2, SLC35F1, SLC38A1, SLITRK5, SMAP2, SMC2, SPAG9, SPNS2, SREK1, SRRM1, TCN2, TMEM132E, TNRC6B, TPCN1, TRIM11, TRRAP, UGCG, UNC13B, USP5, UTP20, WDR48, ZFYVE26, ZNF419
Column: 12864_2019_5649_MOESM2_ESM.xlsx-INS_Ketamine_treated-SYMBOL

Genes (136): ABCB1, ACSL3, ADAMTS1, ADD3, ADIPOR1, AMOTL2, APC2, APOLD1, ARHGAP35, ARHGAP39, ARHGEF11, ASB8, ATF3, ATP2B4, BCAS1, BCL9L, BICRA, BTAF1, BTG2, C5orf63, CACNB3, CAMKK1, CAMKV, CCN1, CD99L2, CDC42EP1, CHD8, CLCC1, CRMP1, CROCC, CTNNA1, CUL9, CUX2, CXXC5, CYTH3, DCX, DGAT2, DGCR8, DPY19L3, DUSP1, ECHDC1, ECSIT, EP400, ERI2, ESF1, FAM163B, FAM53A, FAT3, FIZ1, FKBP5, FLNA, FNTB, FRMD6, FSTL5, GAA, GATAD2A, HERC3, HIP1, HIVEP2, HSD17B11, IFIT3, ITGA6, JUP, KLC4, KLF2, KLF4, KLHL22, LHX2, LRRC42, LTBP4, MBOAT7, MFSD6, MLC1, MPP2, MRAS, MYH11, NCAM2, NCAPD3, NPAS2, NPC1, NRBP2, OLFML2A, OTOF, PCDHGB7, PEX5, PLA2G6, PLEKHH1, PPP1R15A, PRKAA1, PRMT9, PROM1, PRRT3, PUM1, RBM45, RNF112, RPAP3, RPS11, RPS6KB2, SCN1A, SETDB1, SLC12A4, SLC35F1, SLITRK5, SMAP2, SMIM15, SORCS1, SPAG9, SPPL2B, SREK1, SRP68, SSTR1, TBC1D14, TFRC, TK2, TMEM248, TMEM63C, TNFRSF11B, TOB1, TPCN1, TRIM11, TRIM27, TRRAP, UAP1L1, UBN1, UGCG, USP25, USP54, USP6NL, USPL1, VPS9D1, WDR35, WFS1, WIZ, ZFAND6, ZFAT, ZSWIM5
Column: 12864_2019_5649_MOESM2_ESM.xlsx-INS_R1_treated-SYMBOL

Genes (149): ABCC8, ABCE1, ACAP2, ADIPOR1, ADORA2A, AFF4, AHNAK, APC2, APOLD1, ARHGAP35, ASB8, ATP13A1, BICRA, BTAF1, C5orf63, CACNB2, CACNB3, CACNB4, CAMKK1, CAMKV, CCDC28A, CCNK, CDC23, CDC50A, CHD6, CHRD, CHRM1, COG1, COL23A1, COL4A1, CSRP1, CTC1, CUX2, DBP, DCHS1, DCX, DGAT2, DHX16, DPY19L3, DRD1, DYNLRB1, EVI5, EZH1, FAM20B, FCHSD1, FKBP5, FLNA, FLYWCH1, GAA, GJB2, GOLGB1, GPR158, GPR6, GTF2H4, HECW2, HNRNPA3, HNRNPC, ITGA6, KANK1, KCNB1, KIF1C, KLHL22, LARP1B, LGALS9, LIMA1, LRFN1, LRRC24, LRSAM1, LZTS2, MAP2, MAP3K9, MED14, MLC1, MLLT3, MRPS11, NCAPD3, NEFH, NPAS2, NPC1, NUP98, OLFML2A, OSBPL5, PACSIN3, PBXIP1, PCSK6, PDE2A, PDZD4, PFKFB2, PHF1, PLP1, POLR3D, PPARGC1B, PPP2R3A, PRICKLE1, PRKAA1, PRKD3, PRPF3, PTPN23, PTPRK, RAB1B, RAP1GAP, RASGRF2, RFC1, RNASE4, RNF112, RPAP3, RPL37, RPRD1B, SEC23A, SEC24A, SEMA6D, SETD5, SIDT2, SIX3, SLC13A3, SLC4A4, SLITRK5, SMAP2, SMIM15, SMPD4, SNX2, SPAG9, SREK1, SRGAP3, SRRM1, TCP11L2, TENT4A, TFRC, TLK1, TPCN1, TPM1, TPP2, TSPAN9, TUBB4B, USP25, USP29, USP5, USP54, UTP20, VPS9D1, VWA5B2, WDR7, XPO1, XRCC4, ZC3H18, ZCCHC7, ZFYVE26, ZMYND11, ZNF777
Column: 12864_2019_5649_MOESM2_ESM.xlsx-INS_R5_treated-SYMBOL

Genes (165): ABCA4, ABCE1, ABCG1, ADORA2A, AFF3, AFF4, AMPD2, ANKIB1, APOLD1, AQP1, ARF1, ARRDC2, ASTN2, ATXN2L, BCL2L2, BRD1, CHD6, CLDN2, CLIC6, CLPTM1L, CPT1A, CROCC, CTPS1, CUX2, CYTH3, DAAM1, DKK3, DLGAP3, DMTF1, DSEL, EDRF1, ERCC2, ERI2, F5, FAM163A, FAT4, FCGRT, FIZ1, FMOD, FN1, FNBP1, FNIP1, FOLR1, FRA10AC1, GCN1, GORAB, GPR153, GPR155, GPR158, GRAMD1B, GTF2I, HCFC1, IDUA, IGF2, IGF2R, INTS5, IRAG1, KCNE2, KCNJ13, KEAP1, KL, KLF7, L3MBTL2, LCA5, LCP1, LHX2, LIMA1, LIX1L, LRP10, MAP1A, MAP3K3, MAP4K3, MBD1, METTL13, MFRP, MFSD6, MINAR1, MINK1, MKNK2, MOB2, MRPL1, MSX1, MYH11, MYLK, MYO9B, NCAPD3, NCOA6, NCOR1, NDUFS2, NEDD4L, NEFH, NEK6, NPAS4, NPR2, NRBP2, NSUN2, OSBPL2, OSBPL5, OXT, PACSIN3, PDS5B, PDZD4, PEX5, PHF3, PLXNB3, PNMA8A, POGZ, PRKD3, PRLR, RAB1B, RBBP8, RBM12, RETREG1, RFT1, RFX7, RHBDL3, RNF112, RNF123, SAMD4B, SCN1A, SEC24D, SIDT2, SIRAL1, SLC12A4, SLC13A4, SLC22A8, SLC4A5, SLC6A20, SMC2, SMG6, SMPD4, SOSTDC1, SPAG9, SPPL2B, SREK1, STAMBPL1, SYNCRIP, TAF1C, TAGLN, TAOK2, TCN2, TDRP, TEPSIN, THAP4, THRB, TLE1, TLE4, TMEM132A, TMEM51, TMEM72, TOB1, TRAPPC8, TTBK1, TTR, UGCG, USP33, UTP20, VARS2, ZC3H7B, ZFAND2A, ZFHX4, ZNF160, ZNF638, ZNF689, ZNF74
Column: 12864_2019_5649_MOESM2_ESM.xlsx-PVT_Ketamine_treated-SYMBOL

Genes (287): AAR2, ABCA4, ABCB1, ABCG1, ABL1, ACE, ACER2, ACSL3, ACTA2, ADARB1, ADGRB2, ADGRG1, ADRA1B, AKAP5, ALMS1, ANKRD12, APOC1, APOLD1, AQP1, AQP9, ARC, ARNT2, ARX, ATOSB, ATP2B4, BAIAP2, BCAS3, BCL11B, BMI1, BMP3, BMP7, BRD4, BRINP3, C1D, CALN1, CAMKK1, CARTPT, CASKIN2, CCN1, CD63, CDC42EP1, CDC42SE1, CGNL1, CHRM1, CHRNB3, CLDN1, CLDN2, CLEC11A, CLIC6, COBL, COL1A1, COL3A1, COQ8A, CPLX2, CPNE5, CPT1A, CRHBP, CRYM, CSRP1, CSTF1, CTNND1, CTPS1, DDN, DGAT2, DIAPH1, DLGAP2, DLGAP3, DLX1, DSEL, EDEM1, ELK4, ELMOD1, EMC1, ENPP2, EPN3, EPS8L2, ERGIC2, ERRFI1, F5, FAM53B, FGD1, FLII, FMOD, FOLR1, FOXG1, FOXP1, FXYD7, GAD1, GAS7, GBX2, GDA, GPR101, GPR151, GPR18, GSTM5, GTPBP6, HAP1, HCFC1, HPCA, HSPA1B, ICAM5, IFIT3, IGF2, IGF2R, IGFBP2, IL6ST, INTS14, ITPKA, ITPRIPL1, JUNB, JUP, KANK1, KCNE2, KCNG4, KCNJ13, KCNJ4, KCNQ5, KCNV1, KL, KRT71, LAMB2, LAMP5, LCP1, LGMN, LIG4, LMO4, LRATD2, LRFN1, MBD1, MBOAT7, MCFD2, MDK, MEIS2, MFRP, MFSD11, MFSD6, MINAR1, MINK1, MKNK2, MLNR, MOB2, MPPED1, MRAS, MSX1, MYH11, MYH14, MYLK, MYORG, NEK6, NEUROD6, NEXN, NKIRAS1, NPAS2, NR4A1, NRG1, NRGN, NT5DC2, OGN, OSBPL5, OTX2, PAK6, PAM, PARD3, PBXIP1, PDK3, PDP1, PDS5B, PDZD4, PENK, PEX5, PHACTR1, PHF3, POMC, PPME1, PPP1R16B, PRICKLE2, PRKCD, PRKD3, PRLR, PRRT1, PSD, PTGDS, PTPRO, QRICH1, QSOX2, RAB1B, RAB26, RAP1GAP, RASAL1, RASGRP3, RASL11B, RBM47, RCSD1, RETREG1, REXO2, RGS14, RNF112, RNF123, RPS10, RPS6KA5, SCAP, SCN1A, SCUBE1, SEMA3A, SEPTIN3, SEPTIN6, SERTM1, SH3BP1, SLAIN2, SLC13A4, SLC20A2, SLC2A12, SLC30A3, SLC32A1, SLC4A2, SLC4A5, SLC6A17, SLC6A20, SLC8A1, SLC9A2, SMARCA1, SMC2, SNED1, SNX11, SOSTDC1, SPAG9, SPEG, SPPL2B, SPTB, SREK1, SRSF1, SST, ST3GAL5, STAMBPL1, STOX2, SYNDIG1L, SYNJ2, SYNPO2, TAGLN, TARS2, TBC1D14, TBR1, TCN2, TDRKH, TENT2, THBS2, THRB, TIAM1, TLE4, TM2D2, TMCC3, TMEM179, TMEM248, TMEM72, TNFRSF11B, TOX, TRANK1, TRIM11, TRIM54, TRPV4, TSPAN9, TTC7A, TTR, UCKL1, UGCG, UNC13C, UNC45A, UNC5A, USP4, UTP20, WDR6, WDR7, WFS1, WSCD2, ZBTB4, ZBTB43, ZC3H7B, ZFAND2A, ZFHX4, ZIC1, ZIC5, ZNF423, ZNF638, ZNF689, ZNF775, ZPR1, ZYX
Column: 12864_2019_5649_MOESM2_ESM.xlsx-PVT_R1_treated-SYMBOL

Genes (1303): A2M, ABAT, ABCA4, ABCA7, ABCB8, ABCC8, ABHD14B, ABHD17C, ABHD3, ABHD4, ABL1, ABR, ACE, ACHE, ACOT11, ACSL3, ACTA2, ACTL6B, ACTN1, ACTN2, ACTR3B, ACVR2A, ACYP1, ADAMTS15, ADAMTS3, ADAMTS9, ADARB1, ADCY8, ADGRB2, ADGRE5, ADGRG1, ADIPOR1, ADORA1, ADORA2A, ADPGK, ADRA1A, ADRA1B, ADRA1D, ADRA2A, ADRA2B, ADRA2C, AFF4, AGAP2, AGO1, AGT, AHNAK, AIFM3, AK5, AK7, AKAP12, AKAP5, AKT1, ALDH1A1, ALDH1A2, ALDH5A1, ALG12, ALG14, ALMS1, AMIGO2, AMZ1, ANK1, ANKRD10, ANKRD33B, ANKRD44, ANO1, ANXA1, ANXA11, ANXA7, AOX1, AP1S2, AP3S1, APOD, APOLD1, AQP1, ARAF, ARAP2, ARC, ARF3, ARHGAP21, ARHGAP24, ARHGAP26, ARHGEF28, ARK2C, ARL4D, ARMC3, ARNT2, ARPC2, ARPP21, ARRDC2, ARSA, ARX, ASCC1, ASCC3, ASIC1, ASPHD2, ASS1, ATG4D, ATG9A, ATP11A, ATP13A1, ATP2B3, ATP2B4, ATP6V0E2, BAIAP2, BCAS1, BCL11A, BCL11B, BCL2L11, BHLHE22, BIN3, BLCAP, BMP3, BOK, BRD1, BRD4, BRINP3, BSN, C1D, C1QL3, C1QTNF5, C2CD2L, C2CD4C, CABLES1, CABP1, CABP7, CACNA1B, CACNA1D, CACNA1E, CACNA1G, CACNA1H, CACNA2D1, CACNB1, CACNB2, CACNG3, CACNG8, CALB2, CALN1, CAMK1D, CAMK1G, CAMK2A, CAMK2G, CAMK4, CAMKK1, CAMKK2, CAMKV, CANT1, CAP1, CAPN1, CAPSL, CASKIN2, CASQ2, CAST, CBFA2T3, CBLN1, CBLN2, CCDC184, CCDC33, CCDC40, CCDC82, CCKBR, CCN2, CCND2, CCSAP, CD164L2, CD24, CD63, CD9, CDC42BPA, CDC42EP1, CDC42SE1, CDH19, CDH6, CDH7, CDH9, CDK17, CDKL1, CDKL2, CDKN1A, CDKN1B, CDR2, CELF3, CELF5, CELSR2, CES5A, CFAP161, CHAT, CHD6, CHML, CHN1, CHPT1, CHRM1, CHRM2, CHRM4, CHRNA2, CHRNA3, CHRNA4, CHRNA7, CHRNB2, CHRNB3, CHST12, CHST15, CHST5, CIDEA, CILK1, CILP2, CIT, CLASRP, CLCN1, CLCN2, CLDN11, CLDN2, CLEC11A, CLIC5, CLIC6, CLMN, CNIH3, CNKSR2, CNKSR3, CNNM2, CNP, CNR1, CNTN5, COBL, COCH, COL15A1, COL23A1, COL3A1, COL4A4, COL5A1, COL6A2, COLEC12, CORO2A, CPEB4, CPLX1, CPLX2, CPNE1, CPNE2, CPNE4, CPNE5, CPNE6, CPNE8, CPNE9, CREG1, CREM, CRHBP, CRHR1, CRIP2, CRTAC1, CRY1, CRYAB, CRYM, CSGALNACT1, CSMD1, CSMD2, CST6, CSTF2, CTC1, CTIF, CTNNA1, CTNNBIP1, CTXN1, CTXN3, CXXC5, CYFIP1, CYP11B1, CYP26B1, CYRIA, CYTH3, DACT2, DBN1, DBNDD1, DCAF5, DCLK3, DCX, DDAH1, DDN, DDX25, DDX39B, DES, DFFA, DGAT2, DGKB, DGKG, DHRS3, DHX40, DHX57, DIAPH1, DIO3, DKK3, DLC1, DLG1, DLG2, DLGAP1, DLGAP2, DLGAP3, DLK1, DLX1, DLX5, DNAH1, DNAI3, DNAI7, DNAJC12, DNAJC21, DNAJC3, DNAJC5, DNALI1, DNM1, DOC2A, DOC2B, DPF1, DPY19L1, DPYSL2, DPYSL3, DPYSL5, DRC12, DRD1, DSCAML1, DSEL, DYNLRB2, DYNLT5, ECHDC1, EDA, EFNB2, EFNB3, EGR1, EGR2, EGR3, EGR4, ELMO1, ELMOD1, ELMOD2, EML1, EMX2, ENAH, ENKUR, ENPP2, ENPP4, ENTREP3, EPB41L1, EPHA5, EPHX4, EPN3, EPS8L2, ERBB4, ERC2, ERF, ERI2, ERMN, ETS2, EVI2A, EXD2, EXOC6, EXT1, F13A1, F5, F8, FA2H, FAAH, FADS6, FAM151A, FAM163B, FAM181B, FAM184B, FAM20B, FAM222A, FAM76A, FAM81A, FASTKD4, FAT4, FBN2, FBXL16, FBXO41, FCHO1, FCHO2, FEM1C, FEZF2, FGF1, FHOD3, FIBCD1, FIBIN, FIG4, FILIP1, FLII, FLNA, FLRT3, FN1, FNDC7, FNIP1, FOLR1, FOSL2, FOXB1, FOXG1, FOXJ1, FOXO1, FOXP2, FRA10AC1, FRAS1, FXYD6, FXYD7, FZD1, FZD10, GAA, GABRA2, GABRA4, GABRA5, GABRB3, GABRD, GABRG2, GAD1, GAD2, GAL3ST1, GAL3ST3, GALNT16, GAS7, GASK1B, GBE1, GBX2, GCN1, GDA, GDF11, GEMIN5, GFOD1, GFRA1, GFRA2, GHR, GINS3, GJB1, GJB2, GJC2, GLDC, GLI3, GNAL, GNB2, GNB4, GNG7, GNG8, GOLGA7B, GOLGB1, GOLM2, GOPC, GORAB, GPBP1L1, GPC4, GPLD1, GPM6A, GPR101, GPR108, GPR150, GPR151, GPR153, GPR162, GPR176, GPR22, GPR26, GPR39, GPR4, GPR45, GPR6, GPR63, GPR88, GPX3, GREM2, GRIA1, GRIA2, GRIA3, GRID2IP, GRIFIN, GRIK2, GRIK5, GRIN2B, GRIN2D, GRM1, GRM2, GRM4, GRM5, GRSF1, GSN, GSTM5, GSTT1, GTF2I, GXYLT1, HAP1, HAPLN1, HAPLN2, HARS2, HCFC1, HCN1, HCN4, HEBP1, HECTD2, HERC3, HES5, HGF, HHIP, HIBCH, HIPK4, HIRA, HIVEP1, HMG20B, HMGCR, HMGCS1, HMGCS2, HMMR, HOMER1, HOPX, HPCA, HPCAL1, HPCAL4, HR, HRK, HSF4, HSPA1B, HSPA4L, HSPB8, HTATSF1, HTR1A, HTR1E, HTR7, ICAM5, IFIT2, IGF2R, IGFBP4, IGSF21, IL16, IL1RAP, IL6R, IL6ST, IMPA2, INHBB, INKA2, INPP4B, INPP5A, INPP5J, INSYN2A, IQSEC2, IQUB, IRAG1, IRX1, IRX2, ISLR, ITGA4, ITGA7, ITGA8, ITGBL1, ITIH3, ITPKA, ITPR1, JPH1, JPH4, JUN, JUNB, KANK1, KBTBD2, KCNB1, KCNC2, KCND2, KCNE2, KCNF1, KCNG1, KCNG2, KCNG4, KCNH1, KCNH2, KCNIP1, KCNIP2, KCNIP3, KCNIP4, KCNJ10, KCNJ12, KCNJ13, KCNJ16, KCNJ4, KCNK3, KCNQ5, KCNT1, KCNV1, KCTD4, KCTD8, KDM4A, KEAP1, KIF1C, KIT, KITLG, KL, KLF10, KLF16, KLF7, KLHL1, KLHL22, KLHL23, KLK6, KMT5B, KRT2, KRT71, KRT8, LAMC2, LAMP5, LARGE1, LAS1L, LCA5, LCAT, LDLRAP1, LEF1, LENG8, LETM2, LGI1, LGMN, LGR5, LHX2, LHX6, LHX9, LIG4, LIMA1, LIMD2, LINGO3, LIX1L, LMF2, LMNB2, LMO4, LMO7, LPAR1, LPIN3, LPL, LRATD2, LRRC4, LRRC49, LRRC4C, LRRC55, LRRC61, LRRC8B, LRRK2, LRRN1, LRTM2, LTBP2, LTK, LY6E, LY6H, LYPD6B, LZTS1, LZTS2, MACF1, MAG, MAN1C1, MAP2, MAP2K1, MAP2K6, MAP3K3, MAPK1, MAPK3, MAPKBP1, MARCHF1, MARK1, MARK2, MAS1, MAST3, MATCAP1, MAVS, MB21D2, MBD1, MBOAT7, MBP, MCAM, MDK, ME3, MED15, MEGF8, MEIS2, MEMO1, MFAP3L, MFRP, MFSD2A, MFSD6, MGARP, MGLL, MICAL2, MIMS2, MINDY3, MINK1, MLF1, MLNR, MMP17, MN1, MNS1, MOBP, MOG, MOK, MOV10, MPDZ, MPP2, MPP3, MPPED1, MST1R, MSX1, MTFP1, MTIF3, MTMR10, MTMR2, MTUS1, MX2, MYBPC1, MYH11, MYO16, MYO5B, MYO7A, MYO9B, MZF1, NAB2, NAPEPLD, NAV3, NCDN, NCOA6, NCOR1, NDRG1, NDST4, NDUFA13, NDUFAF6, NECAB1, NECAB3, NECTIN1, NECTIN3, NEDD4L, NEFH, NEGR1, NEK6, NEK7, NETO1, NEURL1, NEUROD2, NEUROD6, NEXMIF, NEXN, NFIB, NFYB, NGEF, NHLH2, NHSL3, NKD1, NKIRAS1, NLGN2, NLK, NMBR, NOCT, NOL4, NOP16, NOS1, NOS1AP, NPAS2, NPTN, NPTX1, NPTXR, NPY, NPY1R, NPY2R, NR1I4, NR2E1, NR2F2, NR3C2, NR4A1, NR4A3, NREP, NRG1, NRGN, NRXN3, NT5DC2, NTNG1, NTNG2, NTRK3, NUDT4, NUMBL, NUP205, NUP54, NUPR1, OAF, OCLN, OGT, OLFM1, OLFM3, OPALIN, OPHN1, OPN3, OPRM1, ORMDL2, OSBP2, OSBPL5, OSBPL9, OTOF, OTUD7B, OTX2, PACSIN3, PADI2, PAK5, PAK6, PALM, PALM2AKAP2, PALMD, PAM, PANX2, PAQR6, PAQR8, PARM1, PATJ, PBXIP1, PCDH11X, PCDH19, PCDH20, PCDH7, PCDH8, PCDHAC2, PCDHGA11, PCDHGC5, PCP4, PCSK2, PDCL3, PDE1A, PDE2A, PDE8A, PDE9A, PDP1, PDS5B, PDYN, PDZRN4, PELI1, PENK, PEX5, PGBD5, PHACTR1, PHACTR2, PHKA2, PHLDA1, PHYHD1, PHYHIP, PIANP, PIBF1, PIGM, PIK3CD, PIP5K1C, PITPNM1, PITPNM2, PITRM1, PKIG, PKN1, PKNOX2, PLA2G4B, PLA2G6, PLA2G7, PLAAT1, PLAGL1, PLCB1, PLCB4, PLCD4, PLCG1, PLCXD3, PLD1, PLEKHA5, PLEKHB1, PLEKHD1, PLEKHG1, PLEKHG5, PLEKHH1, PLEKHH2, PLIN2, PLK2, PLK5, PLP1, PLPPR2, PLPPR4, PLS1, PLS3, PLVAP, PLXNA2, PLXNA3, PLXNB3, PLXND1, PMP22, PNCK, PNMA3, PNOC, POLR2K, PORCN, PPFIBP1, PPFIBP2, PPIL4, PPL, PPM1J, PPP1R12B, PPP1R13B, PPP1R14A, PPP3CA, PPRC1, PRICKLE2, PRKCA, PRKCD, PRKCE, PRKCH, PRKCQ, PRKG2, PRLR, PRMT1, PRMT5, PROX1, PRPH, PRR7, PRRT1, PRRT2, PRSS12, PRSS23, PSD, PSMC1, PTER, PTGDS, PTGER3, PTGS2, PTK2B, PTPN12, PTPN14, PTPN4, PTPN5, PTPRE, PTPRK, PTPRO, PTPRT, PXDN, PYGL, QDPR, QRICH1, QSOX2, R3HDM1, RAB1B, RAB26, RAB3B, RAB3D, RAB3IP, RAB40B, RAMP3, RAP1GAP, RAP1GDS1, RAPGEF5, RASAL1, RASD1, RASGRF2, RASL11B, RASSF3, RBM3, RBM47, RBP4, RCAN2, RCBTB1, RCSD1, RET, RETREG1, REXO2, REXO4, RFLNB, RFX1, RFX3, RGS10, RGS12, RGS14, RGS16, RGS3, RGS8, RGS9, RHBDL3, RHPN1, RIMS3, RIN1, RIPOR2, RLBP1, RNF112, RNF123, RNF152, RNF182, ROBO2, ROCK1, ROCK2, RPGRIP1L, RPRM, RPRML, RPS11, RPS6KA2, RPS6KA5, RREB1, RSPO2, RSRC1, RTN4RL2, RXFP1, RXRG, RYR2, S100A13, S1PR5, SALL2, SAXO4, SBF2, SCAP, SCML4, SCN1A, SCN1B, SCN3B, SCN5A, SCN7A, SCRT1, SCUBE1, SCYL2, SEC11C, SEC14L1, SEC14L2, SEMA3A, SEMA4F, SEMA4G, SEMA6D, SEMA7A, SEPTIN11, SEPTIN3, SEPTIN4, SEPTIN5, SEPTIN6, SERTM1, SETD5, SEZ6, SF3A3, SGPP2, SGSM2, SH2D3C, SH3BGRL2, SH3BP1, SH3GL3, SH3PXD2A, SH3RF1, SHANK1, SHC2, SHC3, SHISA7, SIM1, SIPA1L1, SIPA1L2, SIRAL1, SIRPA, SIRT2, SLC12A2, SLC13A3, SLC16A11, SLC16A14, SLC16A7, SLC17A6, SLC17A7, SLC20A2, SLC22A3, SLC22A6, SLC24A4, SLC25A28, SLC29A1, SLC30A3, SLC32A1, SLC35H1, SLC36A1, SLC37A4, SLC39A12, SLC40A1, SLC41A3, SLC44A1, SLC4A2, SLC4A5, SLC5A11, SLC5A7, SLC60A1, SLC6A11, SLC6A13, SLC6A5, SLC6A9, SLC7A10, SLC7A14, SLC8A1, SLC8A2, SLC9A2, SLC9A4, SLC9A5, SLIT1, SLIT3, SLITRK1, SLITRK2, SLITRK4, SLITRK5, SLITRK6, SMAD3, SMAP2, SMARCA1, SMIM13, SMPD3, SMPD4, SMYD2, SNAP25, SNCA, SNCG, SNPH, SOCS6, SORBS2, SORBS3, SORCS1, SOSTDC1, SP9, SPA17, SPAST, SPATA18, SPATA2, SPATA2L, SPATA6, SPEG, SPHKAP, SPICE1, SPNS2, SPOCK2, SPPL2B, SPRY2, SPTB, SPTBN2, SPTBN4, SPTSSB, SRC, SRGAP1, SSBP4, SST, SSTR1, SSTR3, SSTR4, ST6GAL2, ST8SIA3, ST8SIA5, STARD4, STC1, STEAP2, STK39, STRADA, STX1A, STXBP4, SULT1A1, SUPT20H, SV2B, SV2C, SVOP, SWAP70, SYDE2, SYN3, SYNCRIP, SYNDIG1L, SYNE3, SYNGAP1, SYNJ2, SYNM, SYNPO, SYNPO2, SYT15, SYT17, SYT2, SYT5, SYT6, SYT9, TAC1, TAC3, TAFA4, TAMALIN, TARS1, TBC1D24, TBR1, TCF4, TCF7L2, TCN2, TCTN1, TDRP, TEKT1, TF, TFE3, THAP4, THNSL2, THPO, THRA, THRB, TIAM1, TJP1, TLE1, TLE2, TLE4, TM9SF1, TMCC3, TMEFF1, TMEM117, TMEM132D, TMEM132E, TMEM158, TMEM163, TMEM178A, TMEM181, TMEM200A, TMEM231, TMEM25, TMEM278, TMEM35A, TMEM41A, TMEM72, TMEM87B, TMEM98, TMTC2, TMTC4, TNIK, TNNT2, TNPO3, TNRC6B, TOB1, TOX2, TOX3, TPBG, TPD52, TPD52L1, TPM1, TPMT, TRAF2, TRAM1, TRANK1, TRERF1, TRHR, TRIM11, TRIM54, TRIM59, TRIM65, TRIM66, TRIM9, TRPC3, TRPC4, TRPC5, TRPM3, TSC22D3, TTC17, TTC22, TTR, TUBB4B, TUT4, TYMS, TYRO3, UBLCP1, UBP1, UBXN2A, UBXN6, UGCG, UGT8, UHRF1, UNC13C, UNC45A, UNC5A, UNC5D, UROD, USP16, USP5, USP53, UST, VAMP3, VANGL1, VASH2, VAV2, VAV3, VIP, VIPR1, VIPR2, VPS13A, VWA3A, VWC2L, WASF1, WDR7, WFDC1, WFDC2, WFS1, WIPF2, WLS, WNK4, WNT10B, WNT3, WNT7B, WNT9B, WSB1, WSCD2, XYLT2, YBX2, ZBTB16, ZBTB18, ZBTB43, ZC3H7B, ZDHHC1, ZDHHC22, ZDHHC23, ZDHHC8, ZEB2, ZFAND2A, ZIC1, ZIC2, ZIC3, ZIC4, ZIC5, ZMAT4, ZMYND10, ZMYND8, ZNF292, ZNF423, ZNF638, ZYX, ZZZ3
Column: 12864_2019_5649_MOESM2_ESM.xlsx-PVT_R5_treated-SYMBOL

Paper: PMC6458767 (part 3 of 3)
